Paper: PMC7350596
Source: Rummagene, which extracts columns of genes from supplementary tables. Genes are given as human symbols even where the study used another organism, and not in the table's order.

Column: 12864_2020_6848_MOESM1_ESM.docx-0-ABCB1
Caption: and sequenced with targeted NGS (422 cancer-associated genes, gene list available in Supplementary Table S**1**)  Additional file 1: Table S1. List of the gene symbols of the 422 genes targetable by the enrichment panel. Figure S1. The presence of 134/144 bp dominant samples was independent of the tumor cfDNA purity. (A) cfDNA size ratios (100–150 bp/163–169 bp) showed poor correlation with the second high MSAF within the 35,134/144 bp dominant and the 35,166 bp dominant cfDNA samples. (B) cfDNA size ratios (100–150 bp/163–169 bp) showed poor correlation with the third high MSAF within the 35,134/144 bp dominant and the 35,166 bp dominant cfDNA samples. Spearman correlation ρ was labeled on the top right corner of each figure. Figure S2. Fragment size distribution of cfDNA at the TSS of unexpressed genes and house-keeping genes. The insert size distribution of cfDNA whole genome sequencing results was obtained using a publicly available dataset [1]. The 2000 bp region centered around the TSS of 3717 house-keeping genes and 325 unexpressed genes (as determined by the FANTOM5 project) were examined. All samples were combined. Figure S3. The size ratio of cfDNA at the TSS of genes classified based on their FPKM values. The left panel showed the boxplot of the size ratio (100–150 bp reads/163–169 bp reads) of cfDNA (lung cancer patient P2, SRX1921680) mapped to the 2000 bp region centered at the TSSs of genes with different expression levels according to lung cancer cell line A549. The right panel showed the boxplot of the size ratio of cfDNA (a healthy control, SRX1120814 [1]) mapped to the 2000 bp region centered on the TSSs of genes with different expression levels according to bone marrow tissue (downloaded from http://www.proteinatlas.org/about/download). Figure S4. The size ratio of cfDNA mapped to DHS sites with different DHS score. This graph shows a boxplot of the size ratio of cfDNA based on WGS data obtained from a publicly available dataset [1]. The size ratio of each DHS site was grouped based on DHS signal intensity (as determined by the ENCODE project). DHS sites with a log2 transformed signal score less than 5 were excluded from this analysis. Each patient sample was matched to a cell line derived from the tissue type same as the patient’s primary tumor site, or to GM12878 when DNase-Seq result of such cell line is not available. cfDNAs extracted from healthy controls were matched to the DHS signal intensity of GM12878. Figure S5. Fragment size distribution of cfDNA from patient P2 mapped to H3K4me3 and H3K9me3 CHIP sites of A549. CHIP-seq data of H3K4me3 and H3K9me3 modification of lung cancer cell line A549 was obtained from the ENCODE project. This graph demonstrates the WGS result of cfDNA extracted from lung cancer patient P2 (SRX1921680) in our dataset. Figure S6. Fragment size distribution of cfDNA mapped to H3K4me3 and H3K9me3 CHIP sites of GM18535. CHIP-seq data of H3K4me3 and H3K9me3 modification of normal lymphocyte cell li [...]
Genes (34): ABCB4, ABCC2, ADGRB3, ADH1A, ADH1B, ADH1C, AIP, AKT1, AKT2, AKT3, ALDH2, ALK, AMER1, APC, AR, ARID1A, ARID1B, ARID5B, ASCL4, ASXL1, ATF1, ATIC, ATM, ATRX, AURKA, AURKB, AXIN2, AXL, BAK1, BAP1, BCL2, BCL2L11, BCR, BIRC3

Column: 12864_2020_6848_MOESM1_ESM.docx-0-BLM
Genes (35): BMPR1A, BRAF, BRCA1, BRCA2, BRIP1, BTG2, BTK, BUB1B, CASP8, CBL, CBLB, CC2D2B, CCND1, CCNE1, CD274, CD74, CDA, CDC73, CDH1, CDK10, CDK12, CDK4, CDK6, CDK8, CDKN1A, CDKN1B, CDKN1C, CDKN2A, CDKN2B, CDKN2C, CEBPA, CEBPB, CEBPD, CEP57, CHEK1

Column: 12864_2020_6848_MOESM1_ESM.docx-0-CHEK2
Genes (35): CLEC2D, CREBBP, CSF1R, CTLA4, CTNNB1, CUL3, CUX1, CXCR4, CYLD, CYP19A1, CYP2A13, CYP2A6, CYP2A7, CYP2B6, CYP2C19, CYP2C9, CYP2D6, CYP3A4, CYP3A5, DAXX, DDR2, DENND1A, DHFR, DHFR2, DICER1, DNMT3A, DPYD, DUSP2, EGFR, EML4, EP300, EPAS1, EPCAM, EPHA2, EPHA5

Column: 12864_2020_6848_MOESM1_ESM.docx-0-EPHB2
Genes (36): ERBB2, ERBB3, ERBB4, ERBIN, ERCC1, ERCC2, ERCC3, ERCC4, ERCC5, ETV1, ETV4, EWSR1, EXT1, EXT2, EZH2, FANCA, FANCC, FANCD2, FANCE, FANCF, FANCG, FANCL, FANCM, FAT1, FBXW7, FGFR1, FGFR2, FGFR3, FGFR4, FH, FLCN, FLT1, FLT3, FLT4, FOXA1, FOXP1

Column: 12864_2020_6848_MOESM1_ESM.docx-0-FRG1
Genes (29): GATA1, GATA2, GATA3, GNA15, GRIN2A, GRM8, GSTM1, GSTM4, GSTM5, GSTP1, GSTT1, HDAC2, HDAC9, HGF, HLA-A, HNF1A, HRAS, HSD3B1, IDH1, IDH2, IGF1R, IKBKE, IKZF1, IL7R, INPP4B, JAK1, JAK2, JAK3, JARID2

Column: 12864_2020_6848_MOESM1_ESM.docx-0-JUN
Genes (36): KDM5A, KDM6A, KDR, KEAP1, KIF1B, KIT, KITLG, KLLN, KMT2A, KMT2B, KMT2C, KMT2D, KRAS, LHCGR, LMO1, LRP1B, LYN, MAP2K1, MAP2K2, MAP2K4, MAP3K1, MAP3K4, MAP4K3, MAX, MCL1, MDM2, MDM4, MECOM, MED12, MEF2B, MEN1, MET, MGMT, MITF, MLH1, MLH3

Column: 12864_2020_6848_MOESM1_ESM.docx-0-MLLT1
Genes (34): AFDN, MLLT3, MPL, MSH2, MSH6, MTHFR, MTOR, MUTYH, MYCL, MYCN, MYD88, MYH9, NAT1, NAT2, NBN, NCOR1, NF1, NF2, NFE2L2, NKX2-1, NKX2-2, NKX2-4, NOTCH1, NOTCH2, NOTCH3, NPM1, NQO1, NRAS, NRG1, NSD1, NTRK3, PAK3, PALB2, PALLD

Column: 12864_2020_6848_MOESM1_ESM.docx-0-PARK2
Genes (34): PARP1, PARP2, PAX5, PBRM1, PDCD1, PDCD1LG2, PDE11A, PDGFRA, PDGFRB, PGR, PHOX2B, PIK3C3, PIK3CA, PIK3R1, PIK3R2, PKHD1, PLAG1, PLK1, PMS1, PMS2, POLE, POLH, POT1, PPP2R1A, PRDM1, PRF1, PRKACA, PRKACG, PRKAR1A, PRKDC, PRSS1, PRSS3, PTCH1, PTEN

Column: 12864_2020_6848_MOESM1_ESM.docx-0-PTK2
Genes (32): PTPN11, PTPN13, PTPRD, RAC3, RAD50, RAD51, RAD51C, RAD51D, RAF1, RARA, RARG, RASGEF1A, RB1, RECQL4, RELN, RET, RHOA, RICTOR, ROS1, RPTOR, RRM1, RUNX1, RUNX1T1, RUNX3, SBDS, SDC4, SDHB, SDHC, SDHD, SEPTIN9, SETBP1, SGK1

Column: 12864_2020_6848_MOESM1_ESM.docx-0-SLC34A2
Genes (31): SLC7A8, SMAD2, SMAD4, SMARCA4, SMARCB1, SMO, SOS1, SOX1, SOX14, SOX2, SOX21, SOX3, SPRY4, SRC, SRY, STAG2, STK11, STMN1, STT3A, SUFU, TEK, TEKT4, TET2, TGFBR2, THADA, TMEM127, TNFAIP3, TNFRSF11A, TNFRSF14, TNFRSF19, TNFSF11

Column: 12864_2020_6848_MOESM1_ESM.docx-0-TOP1
Genes (29): TOP2A, TP53, TP63, TPMT, TSC1, TSC2, TSHR, TTF1, TUBB, TUBB2A, TUBB2B, TUBB3, TUBB4A, TUBB4B, TUBB6, TYMS, U2AF1, UGT1A1, VEGFA, VHL, WAS, WRN, WT1, XPA, XPC, XRCC1, YAP1, ZNF2, ZNF703
